Paper: PMC11152846
Source: Rummagene, which extracts columns of genes from supplementary tables. Genes are given as human symbols even where the study used another organism, and not in the table's order.

Column: ms9-86-3367-s001.xlsx-Table_1-Table_1_The_genes_and_primers_used_for_qRT-PCR_experiments
Genes (6): IFIH1 IFIT1 ISG15 MX1 P4HB SOD2
